Source: Rummagene, which extracts columns of genes from supplementary tables. Genes are given as human symbols even where the study used another organism, and not in the table's order.

Genes (14): FANCD2, CCND1, TK1, PKMYT1, RRM2, KIF23, AMOTL2, WEE1, CCNA2, CCNE1, CDC20, CDK6, CDK4, MYBL2
Column: 44319_2025_514_MOESM1_ESM.pdf-0-Gene

Paper: PMC12373906
